Gene lists read by software from the paper's tables and supplementary files (Rummagene). Names were converted to human gene symbols, whatever the organism studied; row order is not kept.

Genes (17): ZXDB PAF1 PPM1B TOP2A THBS2 SNTG2 CDK1 PCDHA6 AURKA CDK2 OR14A16 CCNB1 MYC ZNF830 SLCO3A1 UPF3A MAP3K12
Column: supp_mcs.a002170_Supplemental_Tables.docx-2-Gene
Caption: Supplemental Material

Genes (11): GNAS RB1 CCNE2 AR BIRC5 BRCA2 ERBB2 TP53 CDK12 PIK3CA AKT3
Column: GrewalMCS002170.nxml--Gene
Caption: had LoF mutations in the two remaining (homozygous) copies. These findings are summarized in **Table 2**  Genomic findings: copy number variants of interestAKT3ERBB2GNASPIK3CARB1TP53ARBIRC5BRCA2CDK12CCNE2

Paper: PMC5701302
